Source: Rummagene, which extracts columns of genes from supplementary tables. Genes are given as human symbols even where the study used another organism, and not in the table's order.

Genes (24): ACTB CA1 CD14 CHI3L1 CHST15 COMP DEFA1 FCGBP FGA FGG H2BC12 H4C1 HBB HBD HP JCHAIN LCN2 LCP1 LYZ PRDX2 PRTN3 S100A8 S100A9 SPON1
Column: pone.0093637.pdf-2-IPA

Paper: PMC3973578
